Paper: PMC8610665
Gene lists read by software from the paper's tables and supplementary files (Rummagene). Names were converted to human gene symbols, whatever the organism studied; row order is not kept.

Column: CMMM2021-9979560.nxml--Size_of_original_dataset
Caption: is applied on the database keratoconus [45] composed of 42 features out of 205. **Table 7**  Description of validation datasetNumber of features42C2C3C4C5C6
Genes (5): C2, C3, C4A, C5, C6
